Paper: PMC9581712
Gene lists read by software from the paper's tables and supplementary files (Rummagene). Names were converted to human gene symbols, whatever the organism studied; row order is not kept.

Column: 6348157.f1.docx-4-Hub_nodes_in_each_net_Top_20
Caption: The Supplementary Material for this article included three supplementary figures (Figure S1, Figure I, and Figure II), eight supplementary tables (Table S1–S6, Table I, and Table II), and a brief result of the analysis of DEGs in the inflamed skin samples relative to the normal skin as listed in the following paragraph, which were published before. Plus, Figure I, Figure II, Table I, and Table II were belonging to the brief analysis published before. Besides, a graphic bbstract was added in the Supplementary Material too. Figure S1. The results of the KEGG pathway data of upregulated (A) and downregulated (B) YN-treated DEGs. Figure I. The top 20 GO terms (A) and KEGG pathways (B) of different expressed genes enrichment in RNA-sequencing (P value ≤ 0.05). Gene counts: the number of target genes in each GO term or the KEGG pathway. Rich factor: the ratio of the number of target genes divided by the number of all the genes in each GO term or the KEGG pathway. The size of pot indicated the gene counts, and the color reflected the different P value. Figure II. GO clustering results of DEGs with a criterion of the enrichment score >1. A, upregulated. B, downregulated. Counts represent the gene number enriched in each term. The enrichment score was obtained according to the built-in program in DAVID, which ranks the biological significance of gene groups based on the overall P value of all enriched annotation terms. The higher the enrichment score is, the more important the term is. Table S1. Summary of trimming and read mapping results of the sequences generated from the skin samples. Table S2. 201 genes upregulated in the model while downregulated by Yunnan Baiyao (known as Mup-YNdown). Table S3. 76 genes downregulated in the model while upregulated by Yunnan Baiyao (known as Mdown-YNup). Table S4. Detailed information of YN-treated nodes mapped in each cluster. Table S5. The top 20 nodes in the Model net and YN-treated net. Table S6. Primer sequences for real-time PCR. Table I. Main GO and pathway enrichment analysis relating to all hubs. Table II. Pathway enrichment analysis of PPI clusters related to major hubs (Top 5)  Click here for additional data file
Genes (20): BARD1, IGFBP3, CDK1, KNG1, CHEK1, BRCA1, AURKA, MMP2, CDC25C, PRKG1, TLR4, CD5, CCNB1, CCNA2, MCM10, PLK1, PDGFRA, TRIP13, MYOC, RAD51

Column: 6348157.f1.docx-4-Hub_nodes_in_each_net_Top_20_1
Genes (20): CCNA2, ITGB3, COL1A1, MMP9, TLR4, CDK1, FN1, PDGFRA, MYOC, PDGFRB, CCNB1, LYN, KNG1, BTK, CDC20, GATA1, PLK1, CDC25C, MMP2, VAV1

Column: 6348157.f1.docx-5-Gene
Genes (5): TLR4, CDK1, GAPDH, MMP2, VAV1
